Source: Rummagene, which extracts columns of genes from supplementary tables. Genes are given as human symbols even where the study used another organism, and not in the table's order.

Genes (86): ABI3BP, ACTB, AHNAK2, ANGPT1, ANKRD12, ANKRD36C, ANLN, ARHGAP29, ARID5B, ASPM, ATAD2, CALD1, CCDC82, CCDC85A, CHML, CKAP2, CNTLN, DEK, DENND5A, DNAJB14, DOCK11, DST, EIF5B, ELMOD1, EMB, FHL1, FILIP1L, GADD45G, GAS2L3, GLS, GOLGA4, HAS2, HAUS6, HMX3, KIF20B, LDLR, LIMA1, LMOD1, LUZP1, MAP4K5, MGST1, MIS18BP1, MYH1, NECAB1, NEXN, NOC3L, NRG1, NUCB2, OSTN, OTUD3, PALLD, PARM1, PAWR, PBX3, PEG10, PIBF1, PIR, PKN2, PKP4, PLCB4, PRKCA, PRUNE2, PUS7L, RAD23B, RFC1, RLF, RND3, RNF217, SAFB2, SAMD5, SAP30, SCAF11, SMC2, SOAT1, SYNE2, SYTL2, TACC1, TGFB2, TMSB4X, TPD52L1, TSPAN2, TTN, TXNRD1, USP53, VGLL3, ZBTB26
Column: 41598_2025_32385_MOESM1_ESM.xlsx-Control_UP-target_id; 41598_2025_32385_MOESM1_ESM.xlsx-Control_UP-ext_gene

Genes (138): AATF, ACAD8, ACHE, ACY1, ADCK5, ADRB2, ALOX5AP, ANKH, ARF3, ARMC9, ASMTL, ATP2A1, ATP5F1B, BCKDHA, BGLAP, C19orf47, C1QBP, C1QTNF1, CA7, CARS1, CAVIN3, CCBE1, CCDC85B, CCT3, CD276, CDC37, CEACAM16, CHRND, CLDN5, COG4, COL4A4, COQ10A, CYC1, CYP1B1, CYSRT1, DBP, DDX56, DEDD2, DHRS3, DNAJC30, EEF1AKMT4, ERRFI1, EXOSC5, FAM178B, FAM20C, FITM1, FUCA1, GAMT, GORASP2, GTF3C1, H2AJ, H2BC21, HAX1, HCFC1R1, HR, HSD17B1, HSPA5, HSPB8, ICMT, ID3, IFFO1, IGFBP4, IL21R, IL32, INTS11, INTS9, ITGA11, KAZALD1, KCNMB2, KIAA1755, LAPTM5, LPXN, LSP1, MFSD2A, MMP11, MSS51, MYBPH, MYO5B, NCBP2AS2, NDRG2, NECAB3, NEK6, NEURL2, NPTX2, NSMCE1, NUBP2, NUDT14, OGFOD3, P2RX5, PACS2, PFKM, PHGDH, PIK3IP1, PIPOX, PLAT, PLPP7, POLD4, PPP1R14A, PRMT1, PRMT5, PRMT7, PRPH2, PRPS1, PSAT1, PTGER2, PXK, PYGM, RAMP1, ROGDI, RRP9, RTL8B, RTN2, SEC13, SHMT2, SLC2A5, SLC35H1, SLC8A3, STAC3, TCAP, THOC6, TMED1, TMEM179B, TMEM219, TMEM38A, TMEM53, TNFRSF21, TRAFD1, TRAP1, TRAPPC6A, TSPAN3, TUBG2, TXN2, UBXN1, UQCC1, VPS11, WDR45, YARS1, YIPF3
Column: 41598_2025_32385_MOESM1_ESM.xlsx-Control_DOWN-target_id; 41598_2025_32385_MOESM1_ESM.xlsx-Control_DOWN-ext_gene

Genes (36): ACTG1, ACTG2, AFAP1, AMIGO2, ATP2B1, AURKA, BTAF1, C12orf75, CDCA8, CEP250, CITED2, CPAP, CSRP1, DAB2, FRMD4A, FRMD5, HSPA2, JUN, LIMA1, MAP1B, MND1, MSTN, NRG1, OXTR, PRR11, PRR14L, PTPRF, RAB23, RAB3B, RAI14, SACK1D, SIPA1L1, SMIM43, TMEFF2, TPX2, WNT5B
Column: 41598_2025_32385_MOESM1_ESM.xlsx-FSHD_UP-target_id; 41598_2025_32385_MOESM1_ESM.xlsx-FSHD_UP-ext_gene

Genes (123): ABCA1, ACOX1, AHRR, ANGPTL2, ANXA11, APOC1, ARHGEF3, ARID2, ARL4C, ARMC9, ARRDC3, BICC1, C10orf90, C1orf54, CAMK2N1, CASP1, CBR4, CHP1, CPEB4, CRIPT, CTSS, CYGB, CYP1B1, DBP, DHRS3, DNAJA2, DNMT3A, DPP4, EAF1, EAPP, FAM117B, FAM20C, FBLN7, FNIP1, FOXO1, FUCA1, FYCO1, GBP2, GMPR, GOLM2, GPRC5B, GULP1, H2AC19, H4C15, HECA, HEXIM1, HIPK3, HOXA3, IFI30, IL15RA, INSR, IRF2BP2, JARID2, KCNJ2, KCNMB2, KIAA1755, KLF9, LPAR6, LY96, MAF, MAN1C1, MARCHF2, MAST3, MEDAG, MKNK2, MRPS17, NATD1, NFE2L2, NPEPPS, NPTX2, NTN4, NUDT4, OLFM2, PADI2, PBXIP1, PCMTD1, PCMTD2, PDCD4, PDE7B, PHACTR2, PLAAT4, PPM1A, PPM1H, PRXL2C, PSG1, PTGFRN, PYGL, RAB3D, RELL1, RGL1, RIN2, SAT1, SEL1L, SERPINB9, SGCG, SIAE, SLC12A2, SLC2A4, SMIM3, SNED1, SNTB1, SOX4, SP4, STAT2, STOM, SUMF2, SYNC, TENT5A, TGFBR2, THEMIS2, TMED4, TMEM233, TMEM59, TNFAIP2, TOMM22, TRAK1, TRIM9, TRPS1, TSC22D1, TTC39C, TWIST1, UBR2, USP2
Column: 41598_2025_32385_MOESM1_ESM.xlsx-FSHD_DOWN-target_id

Genes (124): ABCA1, ACOX1, AHRR, ANGPTL2, ANXA11, APOC1, ARHGEF3, ARID2, ARL4C, ARMC9, ARRDC3, BICC1, C10orf90, C1orf54, CAMK2N1, CASP1, CBR4, CDKN1C, CHP1, CPEB4, CRIPT, CTSS, CYGB, CYP1B1, DBP, DHRS3, DNAJA2, DNMT3A, DPP4, EAF1, EAPP, FAM117B, FAM20C, FBLN7, FNIP1, FOXO1, FUCA1, FYCO1, GBP2, GMPR, GOLM2, GPRC5B, GULP1, H2AC19, H4C15, HECA, HEXIM1, HIPK3, HOXA3, IFI30, IL15RA, INSR, IRF2BP2, JARID2, KCNJ2, KCNMB2, KIAA1755, KLF9, LPAR6, LY96, MAF, MAN1C1, MARCHF2, MAST3, MEDAG, MKNK2, MRPS17, NATD1, NFE2L2, NPEPPS, NPTX2, NTN4, NUDT4, OLFM2, PADI2, PBXIP1, PCMTD1, PCMTD2, PDCD4, PDE7B, PHACTR2, PLAAT4, PPM1A, PPM1H, PRXL2C, PSG1, PTGFRN, PYGL, RAB3D, RELL1, RGL1, RIN2, SAT1, SEL1L, SERPINB9, SGCG, SIAE, SLC12A2, SLC2A4, SMIM3, SNED1, SNTB1, SOX4, SP4, STAT2, STOM, SUMF2, SYNC, TENT5A, TGFBR2, THEMIS2, TMED4, TMEM233, TMEM59, TNFAIP2, TOMM22, TRAK1, TRIM9, TRPS1, TSC22D1, TTC39C, TWIST1, UBR2, USP2
Column: 41598_2025_32385_MOESM1_ESM.xlsx-FSHD_DOWN-ext_gene

Paper: PMC12820078
